Paper: PMC9335344
Gene lists read by software from the paper's tables and supplementary files (Rummagene). Names were converted to human gene symbols, whatever the organism studied; row order is not kept.

Column: pnas.2122227119.sd03.xlsx-GSEA_EC5vEC4-Unnamed_1
Genes (195): ACTA2 ACTB ACTR3 AEBP1 AGPAT5 ANP32B APRT ATP5MC1 BANF1 BAX BTF3 C1QBP CALM1 CCND1 CCT2 CCT3 CCT6A CCT7 CDK4 CFL1 CKAP4 COL18A1 COL5A2 COX5A CXCL12 CYCS DCTPP1 DDAH1 DDX21 DDX39A DNAJA1 DPYSL3 EBNA1BP2 EEF1G EIF2S1 EIF2S2 EIF3B EIF4A1 EIF5A EIF6 EMP1 ERCC1 ERH ERRFI1 FAM107B FBL FKBP11 FKBP1A FOSL1 G3BP1 GADD45B GALNT1 GAPDH GAR1 GNL3 GSPT1 HBEGF HIGD1A HINT1 HMGA1 HMGN1 HNRNPA1 HNRNPA3 HNRNPAB HNRNPD HNRNPF HSP90AA1 HSP90AB1 HSPA4 HSPA5 HSPA8 HSPA9 HSPD1 HSPE1 IER5 IFRD1 IVNS1ABP LDHA LGALS1 LITAF LMNA LRRC59 LSM6 LTV1 MANF MAPK6 METTL1 MIF MORF4L2 MPRIP MRPL12 MRPL20 MRPL33 MRPL52 MRPS28 MRTO4 MSN MTHFD2 NHP2 NME1 NME1-NME2 NOCT NOP56 NOP58 NPM1 NPM3 NUCLEOLIN ODC1 PA2G4 PABPC1 PABPC4 PALS2 PFDN1 PFN1 PGK1 PLAUR PMEPA1 PNO1 PPA1 PPIA PPP1R14B PRMT1 PROCR PSMB5 PSMD8 PTGS2 PTMA RAN RANBP1 RBM3 RHOC RPL12 RPL15 RPL18 RPL27 RPL29 RPL31 RPL32 RPL36A RPL41 RPL7A RPLP0 RPS17 RPS18 RPS2 RPS26 RPS27L RPS6 RPS8 RPSA RTN4 SEC13 SEC61B SEC61G SERBP1 SERPINE1 SERPINH1 SET SLC25A5 SNRPA1 SNRPB SNRPD1 SNRPD3 SNRPE SNRPF SRM SRSF2 SRSF3 SSR4 SURF4 TAF10 TAGLN TAGLN2 THBS1 TIMM10 TIMM23 TIMM8A TIMP1 TMEM167A TNFRSF12A TOMM20 TOMM40 TPM3 TPM4 TTC9 TUBA1C TUBB TUBB6 TXN UCHL3 UQCC2 UQCRQ YBX3 YRDC YWHAE

Column: pnas.2122227119.sd03.xlsx-GSEA_EC7vEC6-Unnamed_1
Genes (196): ABRACL ACTB ACTG1 ACTN1 ACTN4 ACTR3 ADSS2 AHNAK ANXA3 ANXA7 ARC ARID5B ARPC2 ARPC5 ATF4 ATP13A3 ATP8B1 BAG2 BAZ1A BCAR1 C19orf33 CALD1 CAMK2G CCDC86 CCN1 CD63 CD93 CDKN1A CDV3 CFL1 CFLAR CLIC4 CLTB CLU CNBP CNN2 CNN3 CSRP1 CST3 CTPS1 CXCL16 CXCL3 CYCS CYSTM1 CYTL1 DDX21 DOT1L DSTN EDN1 EHD1 EIF1 EIF3J EIF4A1 EIF5 EIF5A EMP1 EMP3 ENDOD1 EPHA2 EREG ERRFI1 ETF1 ETS1 EVA1C FADS3 FAR1 FAS FBL FERMT2 FHL2 FLNB FOSL1 G3BP1 GADD45B GAPDH GEM GNL3 GPR4 GTPBP4 HBEGF HNRNPAB HNRNPU HSP90AA1 HSPA9 HSPB1 ICAM1 IER5 IFRD1 ITGA5 ITGB1 KDM6B KIAA0040 KLK8 KRT80 LMCD1 LRRC32 LRRC8A LRRC8C LRRFIP1 MAFF MAL MAP1B MAP2K3 MAPRE1 MAST4 MAT2A MERTK MSN MT1X MYC MYH9 MYL12A MYL6 MYO1C NES NFKB1 NFKBIA NHP2 NIFK NIP7 NOCT NOLC1 NOP56 NOP58 NUCLEOLIN PALLD PDCL3 PDLIM5 PFN1 PICALM PLAUR PLPP1 PPAN-P2RY11 PPP1R11 PPP1R12A PPP1R18 PPP1R2 PVR RAN RANBP1 RASIP1 RASSF1 RELA RELB REXO2 RHEB RHOB RHOC RHOJ RND1 ROCK2 RPL12 RPL4 RPS25 RRS1 RTN4 SCHIP1 SGMS2 SLC25A5 SLC7A1 SMCHD1 SNRPD1 SPAG9 SPHK1 SRF SRGN SRSF2 SRSF3 SRSF7 TGFB1I1 THBD TIMP3 TJP2 TMA16 TMSB4X TNFRSF10A TNFRSF12A TOMM20 TOP1 TPM1 TPM3 TPM4 TSC22D1 TUBA1C TUBA4A TUBB6 UBXN4 VASN VASP VCAM1 VCL WDR1 WDR43 WSB1 WSB2 YRDC

Column: pnas.2122227119.sd05.xlsx-RegulatedByPlateletsAndPtbp1-GeneNameUpper
Genes (17): ADIPOR2 CYLD IKBKB IKBKG MALT1 NUAK2 PELI2 RELA RELCH RIPK1 SMPD3 TAB2 TAX1BP1 TIRAP TLE1 TNFRSF12A TRAF2
